Paper: PMC10989264
Gene lists read by software from the paper's tables and supplementary files (Rummagene). Names were converted to human gene symbols, whatever the organism studied; row order is not kept.

Column: WJCO-15-456.nxml-Table_1-Gene
Genes (6): CTNNB1, ERBB3, MYH9, NCOR1, RAD52, TP53
